Paper: PMC5517520 (part 4 of 64)
Source: Rummagene, which extracts columns of genes from supplementary tables. Genes are given as human symbols even where the study used another organism, and not in the table's order.

Column: 41598_2017_5960_MOESM4_ESM.xlsx-Supplementary_Table_4-Unnamed_257
Caption: kinase substrates from PhosphoSitePlus6, we generated high, medium and low stringency consensus motifs for 3**4**  Supplementary Table 4
Genes (34): PHLDB1, JARID2, BRD2, NIPA1, NOCT, PRP4K, DGKZ, ATF7, PLEKHN1, STAG3, SON, SPTY2D1, INTS3, DEPDC5, ZRSR2, CLASRP, PRPF38A, CAVIN2, SOWAHB, SEMA6C, B3GAT3, PRKCD, MAST3, SPATA31G1, SRSF3, SRSF6, MICALL2, DACT3, BRWD3, RLIM, TBC1D16, SPON1, SRRM2, NADK

Column: 41598_2017_5960_MOESM4_ESM.xlsx-Supplementary_Table_4-Unnamed_258
Caption: kinase substrates from PhosphoSitePlus6, we generated high, medium and low stringency consensus motifs for 3**4**  Supplementary Table 4
Genes (43): CXCR2, SRSF5, THRAP3, TMPRSS13, ZNF703, NBPF1, PHF6, HNRNPCL2, AHCTF1, TENT4A, CEBPZ, CAVIN3, SRRM2, HNRNPCL4, SRSF2, ZRSR2, ZRANB2, WNK4, SRRM4, DYSF, SRSF8, CHERP, NEIL2, RBM15B, SCAF1, RNPS1, SRSF6, DAPK1, ACIN1, SON, HIRIP3, ABCB1, ASTN1, NCOA6, PPRC1, MTMR3, ATP8B4, HNRNPCL3, ELP1, KCNN2, PRKCE, CAND1, HNRNPCL1

Column: 41598_2017_5960_MOESM4_ESM.xlsx-Supplementary_Table_4-Unnamed_259
Caption: kinase substrates from PhosphoSitePlus6, we generated high, medium and low stringency consensus motifs for 3**4**  Supplementary Table 4
Genes (7): NBPF1, BRPF3, CASKIN2, DGKZ, PRKCG, KIF9, GIPR

Column: 41598_2017_5960_MOESM4_ESM.xlsx-Supplementary_Table_4-Unnamed_260; 41598_2017_5960_MOESM3_ESM.xlsx-Supplementary_Table_3-Unnamed_264
Caption: kinase substrates from PhosphoSitePlus6, we generated high, medium and low stringency consensus motifs for 3**4**  Supplementary Table 4
Genes (5): GSK3B, PRKD1, PRKD2, GSK3A, PRKD3

Column: 41598_2017_5960_MOESM4_ESM.xlsx-Supplementary_Table_4-Unnamed_261
Caption: kinase substrates from PhosphoSitePlus6, we generated high, medium and low stringency consensus motifs for 3**4**  Supplementary Table 4
Genes (17): LAMC2, HIVEP1, PRKRIP1, GLYAT, PRKCI, SRRM2, RABEP2, SRPRB, EZR, MAPT, SCAF1, MSN, MARK2, SNRNP27, LLGL1, GATB, NBPF1

Column: 41598_2017_5960_MOESM4_ESM.xlsx-Supplementary_Table_4-Unnamed_263
Caption: kinase substrates from PhosphoSitePlus6, we generated high, medium and low stringency consensus motifs for 3**4**  Supplementary Table 4
Genes (126): CHD1, TRIP12, SRSF4, CYS1, LBR, NSMCE4A, PNMA8A, NKAP, PRPF3, TBX2, BOD1L1, HIVEP1, SCAF1, RIMS1, ZRANB2, SRSF5, SPRED3, MEGF8, KRT80, PPP1R26, GJA10, SCRIB, PPRC1, ZFHX3, TNFSF13B, RPS6KB2, TACC2, TRIB3, ZNF341, TPPP, WNK3, TFE3, CCDC74B, DDX46, TONSL, PGA4, ZNF106, ARID4A, FEM1C, PGA3, APC, U2SURP, CCDC74A, SRSF6, RFTN2, WASHC2C, NRCAM, CENPB, SCAF4, SRSF7, MRPS5, ZRSR2, WNK1, SON, ORAI1, CDH16, GIPR, NAP1L3, NACA, SRRM1, RIMS3, SRSF3, CABP4, STMND1, KANSL1L, CACNA1G, CROCC2, SLC13A4, ZNF592, PRP4K, SRRM4, PPFIA4, PHRF1, PGA5, FBF1, CHERP, BLTP1, RNPS1, SYT12, DYNC1H1, NEK10, KATNIP, SRRM2, PLCB2, MYO18A, RBBP8, EGFR, ARHGEF15, EZHIP, NAV3, RFC1, OBSCN, DGKZ, ANKS6, ANO2, ATP8B4, BRAP, ZFHX2, TMCC2, RPN1, WDR81, MDFI, MYO1H, TMEM270, KHDRBS3, ATXN7L2, THRAP3, SCAF8, INCENP, KDM6B, PRDM2, SOCS6, DCLK1, SFI1, PLEKHG5, TULP1, SPEN, KCNV2, CCNL2, CNKSR3, AR, RSRP1, SRSF2, USP24, TBX18, SRSF11

Column: 41598_2017_5960_MOESM4_ESM.xlsx-Supplementary_Table_4-Unnamed_265
Caption: kinase substrates from PhosphoSitePlus6, we generated high, medium and low stringency consensus motifs for 3**4**  Supplementary Table 4
Genes (10): NKAPL, TRIP4, FOXO4, FHIP1B, KDM4A, SON, SRSF11, PDE5A, PRKG1, MYL11

Column: 41598_2017_5960_MOESM4_ESM.xlsx-Supplementary_Table_4-Unnamed_266
Caption: kinase substrates from PhosphoSitePlus6, we generated high, medium and low stringency consensus motifs for 3**4**  Supplementary Table 4
Genes (10): SASH1, CACNA1E, HSPB1, PARP10, MYRIP, RAD51AP2, PAK1, ATXN2L, RP1L1, LASP1

Column: 41598_2017_5960_MOESM4_ESM.xlsx-Supplementary_Table_4-Unnamed_267
Caption: kinase substrates from PhosphoSitePlus6, we generated high, medium and low stringency consensus motifs for 3**4**  Supplementary Table 4
Genes (40): ZFYVE28, PRMT6, TUBGCP6, TIPARP, SGK1, XPC, CCDC116, RPUSD3, NPAS2, RAB44, GGNBP2, UTP20, DNTTIP2, NEDD9, SPEG, CPT1C, SGK3, CAMTA1, PKD1L3, ZNF853, CSMD3, FANCA, SYDE1, SREK1, NOSTRIN, MAML2, FOXD2, GIT2, PTPN5, CEP131, THRAP3, PRKG2, GPRIN1, TASL, LAMA3, ELL2, TMC2, GIPC2, CALML4, ARHGEF17

Column: 41598_2017_5960_MOESM4_ESM.xlsx-Supplementary_Table_4-Unnamed_269
Caption: kinase substrates from PhosphoSitePlus6, we generated high, medium and low stringency consensus motifs for 3**4**  Supplementary Table 4
Genes (30): ZNF469, ADGRG3, GARNL3, DENND2A, ZNF213, SPATA31A7, SPATA31A6, PKN1, RFX5, PCDH9, SPATA31A1, COMMD4, TOX2, PKN3, CDH20, LIMS2, PDS5B, RPN1, SPATA31A3, NUP93, PKN2, STIM2, NKAPD1, STRC, OR51V1, SPATA31A5, TULP1, SPINK5, ADGRG4, SLC22A31

Column: 41598_2017_5960_MOESM4_ESM.xlsx-Supplementary_Table_4-Unnamed_271
Caption: kinase substrates from PhosphoSitePlus6, we generated high, medium and low stringency consensus motifs for 3**4**  Supplementary Table 4
Genes (13): PMFBP1, AP5S1, MAP3K5, WDFY3, IRS1, FTHL17, BAZ2B, NR0B1, EIF2AK2, FIBIN, UVRAG, EIF2S1, CCDC39

Column: 41598_2017_5960_MOESM4_ESM.xlsx-Supplementary_Table_4-Unnamed_272
Caption: kinase substrates from PhosphoSitePlus6, we generated high, medium and low stringency consensus motifs for 3**4**  Supplementary Table 4
Genes (71): EVI5L, SRRM2, EIF3C, CDH19, CEP350, PNN, CFAP97, CCDC93, EAF2, GOLGA4, TMC1, CRTC2, ARHGAP31, GPATCH1, AGGF1, CBX2, HEG1, BRD3, AP3B2, IRS2, AFF3, AKAP6, ATP6V0A1, SYT16, SPIRE1, PCDH12, NKX6-1, BRDT, E2F4, CWC22, ZBTB4, EAF1, SETD1A, SERTAD4, AFF1, ANKRD62, BSN, AFF2, ARHGAP33, HMX2, NFE2L1, NAP1L3, ZCCHC10, DENND1C, NOLC1, CHD9, TNRC18, SHISA6, NRG2, DVL1, PLK1, EDC4, TNIK, NR4A1, LOXHD1, JCAD, ZNF687, ARID4B, MMS19, PCARE, SERINC3, EIF3CL, BLTP1, SCN8A, SH3TC2, RUBCNL, TTN, EPB41L2, RLIM, ZNF536, FCHO2

Column: 41598_2017_5960_MOESM4_ESM.xlsx-Supplementary_Table_4-Unnamed_273
Caption: kinase substrates from PhosphoSitePlus6, we generated high, medium and low stringency consensus motifs for 3**4**  Supplementary Table 4
Genes (616): ZCCHC8, FANCM, TSEN34, UTRN, TWIST2, PRRC2C, RPGRIP1, MYRIP, EIF5B, KANK1, SUPT16H, SETD1B, ILDR1, KCNB2, SLC4A3, PCIF1, MAP2, UVRAG, ANKRD62, SLC2A4, C2CD5, KMT2C, ARID4A, ATAD1, SORCS1, CSN1S1, HDLBP, STRN, ANKRD11, PKP3, FREM2, ZBTB21, HEPACAM, ELF1, ITPKA, ZMYM3, TBC1D3G, ZNF225, IRS4, PIP4P2, KATNB1, PHF21B, IQSEC3, SORL1, NXF2, ADGRF5, SNCA, C19orf44, NLRC3, EDEM3, MIER1, BOD1L1, PCDHB1, PANX3, TMEM260, LRIG3, TEX264, C6orf62, BRCA1, KIF7, STIP1, NSUN7, SHPRH, PPP4R3B, GEMIN5, MYO7B, UBE4B, ADGRF1, SYNE1, DENND6A, CDH16, BLTP3A, TASOR, MYO3A, RCAN3, N4BP2, MDC1, IL27RA, PPEF2, PREX1, PARP2, TBC1D3E, ATP8A1, PCNT, NOLC1, EAF2, IRS1, P3H1, UTP18, MAP1A, EPPK1, IFT56, TENM2, MKNK1, KMT2A, AFF1, RBBP8, NBEA, MMRN1, FAF1, SERPINC1, BTLA, VPS41, ANK3, ST13, SRRM1, FANCA, MYO9B, ZC3H11A, OR8G5, SF3B2, FIBP, CDK11B, NUMA1, FAM133A, PLEKHA4, TMEM67, BNIPL, SFTA2, PHRF1, LRRC37A3, ABCA12, ATF6, TEX15, CA12, TEX26, TMEM132C, XRCC2, TMC6, TAF1D, CDKN2AIP, FAM184B, DVL1, ADCY3, KBTBD3, ZKSCAN8, SANBR, NFIL3, ZC3H15, TREX2, NR3C2, NUAK1, CHD1L, FYN, RAD21L1, RUNX1T1, AKAP12, SOCS7, TENT4A, TECTA, HELZ, CATSPERZ, GOLGB1, AFDN, ATAD2B, LRRC53, MFN2, AP3B2, PARP8, EEA1, UIMC1, SLF2, PIBF1, BCR, GMNN, FOXH1, DNAH1, TANC1, USPL1, XRN1, SLAIN2, EHBP1, RAD17, HPS4, MTX3, MLC1, SPATA1, CACNG8, QSER1, MIMS1, MAP3K8, ATP2B4, RIC1, YEATS2, RFT1, ATP9A, SF3A3, PLEKHA7, NEK10, RIPK4, CFAP97, CACNA1F, RP1L1, LSG1, MZF1, TP73, DHX37, LEUTX, SPATA2, CNTN4, SORCS3, PDK2, MARF1, ARHGAP12, NKX6-1, ZFTA, RAD51AP2, FAM13B, TBC1D3H, VWA5B1, KLF8, PKHD1L1, CAMKK2, SCYL3, AKAP17A, ANKLE1, ITPR3, ZNF469, CPAP, SYDE2, CCDC188, SLC14A2, KLHL13, LIN37, POLA1, CHD6, COG2, SNCAIP, ARHGAP9, BCL6, UTP14A, PLK1, GCFC2, ACTL6B, SLC22A15, GPHN, FOXO3, NAP1L4, CEACAM20, SKIC3, IL9, INPPL1, ASXL3, STARD9, NKTR, MLPH, MSANTD2, INPP5J, ZSCAN10, PGA5, LTK, ARHGAP29, HABP4, TIAM1, PDE3B, PCLO, SOS1, KIAA1614, BLTP3B, SPRY1, ANLN, UBR5, SETD5, BAZ1B, FBXO36, GOLGA5, CREBRF, HMGCR, FHIP1B, ZNF415, CEP350, ACBD5, MROH2A, BAG3, SYNE2, MPHOSPH9, SERAC1, TSSK1B, NOS1, ZC3H6, LRP11, COL2A1, STX16, DNAJC12, FAT3, MUC19, KYAT1, HUWE1, EEF1AKMT3, RASGRP1, CDH7, DNTTIP2, EFCAB3, CSE1L, MYORG, FHOD3, MADD, TRIL, SPEN, WFS1, DSP, BRWD1, EHMT1, AUTS2, LCOR, MYO9A, THRAP3, NEFH, CARMIL2, AEBP1, CRACD, CDC42EP2, SLC4A1AP, GTF3C2, KIAA1755, MAP1B, MUC16, HRNR, ZNF536, TBC1D3B, SHE, ATXN7L2, LRRC37A2, BRDT, CDC25B, KHDC4, ADAM17, MXRA8, SH3PXD2A, ESPL1, PPP1R9A, TBC1D3K, YWHAE, ATF5, TBC1D3C, HP1BP3, INTS1, PKDREJ, TTC39B, EVI5L, CALU, DNHD1, EIF2AK2, PROB1, MLLT1, PSMG1, BICRAL, MYO18B, PLEKHH3, PIK3R1, AFF3, TMEM132E, DRC1, SHLD2, PPP4R3A, ASCL4, PCDH8, NPAP1, CUL9, PODNL1, DAB2IP, PGA3, FBXW7, EDC4, CCDC18, FRMD4B, WDR70, PCDHGA12, CHD1, C16orf90, ZNF853, SNCB, ELMO3, LRRFIP2, XXYLT1, DMRTB1, ERICH3, TBC1D3D, GAL3ST4, CCDC186, WHAMM, C3orf70, SCN8A, FTH1, INTS8, RAPGEF6, NUCKS1, RAB11FIP5, LAD1, LIX1, MORC1, MYO16, ATM, BRD2, YWHAZ, LOXHD1, ZC3H18, SRCAP, FNDC9, PGA4, FSCN1, EVI5, PCK1, VEGFD, KDM1B, SLC41A1, TEX14, MATCAP2, SAP130, AEBP2, BRD3, RASSF6, R3HCC1L, TNFRSF1B, TTC29, KANK4, DUSP16, THRA, TRIR, LPXN, IP6K1, PCDHB15, EFCAB5, AKNA, INF2, DNA2, PRUNE2, SLC2A12, SCN5A, RB1CC1, VSIG10L, CWC25, MTOR, TBC1D3, PODN, PPWD1, ZBTB4, TUBGCP5, TNRC18, ITGAD, SLC2A3, TTN, FOXO6, ECHDC3, DUSP15, DDIAS, MYC, TRPC4, SPTBN1, CHD8, CDK11A, APAF1, HMGXB4, PML, GIGYF1, TMEM200B, UNC13C, ZBTB47, MRPS7, TDRD1, GTF3C1, TP53INP1, KMT2D, PCDHGC4, LAMC3, TEX2, ZFYVE16, TBC1D3I, BPNT1, TNS3, TIAM2, ATP8A2, RSPH4A, ATXN7L1, MXRA5, FAT4, USP31, EZHIP, PLTP, BPTF, DLG2, CCDC136, SETD1A, MCM6, LRRC37A, TBC1D3F, WWTR1, SOHLH1, CFAP100, YLPM1, ZC3H14, MIA3, GHR, CFDP1, KIF1B, AHNAK, SHROOM4, SLC26A9, PIP5K1B, NIBAN3, FUS, TMEM132D, FAAP100, FGD6, UNC13A, BMS1, NAV2, LRRC38, RARG, CCPG1, UTP20, SERINC4, SGSM1, RTN2, ANO8, RABEP2, BIN2, CAMSAP3, EXOC4, OR1L3, PPP1R26, NIBAN1, HJURP, XPO4, PLEC, FSIP2, SLITRK2, PER1, GCC2, EPS8L3, SLC68A1, MX1, CRLF2, CABLES1, AKAP9, TCOF1, DHX32, ZNF396, PLK2, IBSP, FMN2, MCM9, TLN2, ZCCHC4, F5, CLSTN1, NINJ1, RBM26, WNK4, ARHGAP11A, ZNF410, IL10RA, TRIM44, AKAP6, SHROOM3, ST7L, RCN1, TBC1D3L, UNC93A, TET3, FGR, VPS72, GJA5, ZNF292, HIVEP3, CMYA5, BRD7, ZNF644, SEC63, EIF4ENIF1, GP5, KIF19, IL9R, CLSTN2, ESRRB, DRP2, RASAL2, TRIM68, PLS3, OPLAH, CCDC141, FAM133B, SH2D4B, GNL2, NXN, MITD1, DEK, FLNC, PAPOLA, FOS, KALRN, GPN1, EVA1C, LRRIQ1, VPS9D1, GLIS2, WASHC3, VPS13C, GPATCH2, ERICH6B, MTHFR, TUT7, GRIPAP1, TGOLN2, PLEKHA5, KIAA0232, DCAF8L2, CENPH, DMRTC2, ZNF70, CEP152, TMEM87A, NLRP5, KIAA0319L, CCNDBP1, AHDC1

Column: 41598_2017_5960_MOESM4_ESM.xlsx-Supplementary_Table_4-Unnamed_274
Caption: kinase substrates from PhosphoSitePlus6, we generated high, medium and low stringency consensus motifs for 3**4**  Supplementary Table 4
Genes (402): MAPK10, TOGARAM1, AXIN1, CHD8, GLT8D2, KMT2D, CDCA2, ASAP3, NEMF, R3HCC1, FOXRED2, OR51S1, KIAA1549, CCDC136, RANBP17, TPD52, PTEN, NEURL1B, VAMP4, SSH1, RPH3AL, SOX12, CWC15, ALX4, ITGAE, TTC16, IPO7, SLC38A10, NACAD, DNAH11, STXBP1, CCDC27, TNFRSF8, MS4A14, INO80, AK5, HS1BP3, CFAP46, FXR2, TMED8, MAST2, CHL1, PLK3, TRIM16, CDCA7L, MYCBP2, ESM1, LRRC46, ZNF639, LARS1, MRPS10, LRRC37A, FANCD2, MAST3, TMEM184A, FOXO1, PLIN2, UBE2O, ZNF638, ELK3, SIX5, CHD7, MTURN, PCYT1B, MAP1A, CTNNA1, VPS41, MAPK8, PCLO, MARCO, AGFG1, CRACD, AKR1B1, UTP18, SLCO4A1, MYH15, NKTR, PCNX2, IRS4, RIC8B, AKAP13, NAP1L4, CECR2, KANSL1L, SSTR3, STKLD1, FBXL12, PPCS, BGN, EYA1, FBXO3, RBM45, RGS22, AFF1, MZF1, SLC25A42, ANKRD12, GASK1A, SMTNL1, SNX19, HPS1, CLSPN, KRI1, UBXN4, EAPP, MACF1, PLCG2, RBM6, BBX, MUC16, CMYA5, ZSWIM4, PDZD2, TTC28, SALL2, FAAP100, SETX, POU2F3, EIF2S2, PTPRB, PARG, EP300, KTN1, LRRC55, FASTKD5, KIF13B, ACOXL, NUP107, AFF2, SON, DCAF1, NAT10, ITGB4, PIK3C2G, LAT, RBM19, TGM6, LATS2, SPTBN2, DAB1, TICRR, TAF1, MAP2, ACAA1, GREB1, AP3B1, DSPP, CPSF3, DCAF12L1, SPATA32, PPFIA3, HJURP, MLLT1, DGCR8, STARD9, STARD8, PTPRC, TCOF1, TRIM44, NAV3, ACACA, KIAA0319L, PLEKHG3, SYMPK, SYNDIG1L, IQCE, LAMC3, DNAH7, CTTNBP2, ANK3, TIAM1, RBP3, LCMT2, SLC36A1, HEATR5B, CROCC2, CYLC2, TREH, DMP1, ZNF205, LMO7, TLN2, ZNF236, ERICH6B, OS9, PTPN20, DNAH14, SPART, BLM, ERRFI1, LRRFIP2, NOTO, SERPING1, ALDH8A1, FAM120A, CALCOCO1, EVI2A, HS3ST3B1, BLOC1S2, RSPRY1, SYNJ1, NOS1, AFF4, ZNFX1, HECW2, XPNPEP3, CELSR3, SYDE2, ZCCHC10, MCM3, CEP162, ZNF407, MARF1, TRIM14, RAD54L2, SCN5A, KANK3, NSD2, UBR4, F8, VDR, INAVA, KASH5, MDN1, CHD5, PSTK, NLRC5, HJV, TANC1, DIDO1, NRG3, ARHGAP45, DYM, RAPGEF3, CHD2, THRSP, HECW1, NAF1, NCKAP5, ZSCAN9, CREB3L1, ARMH1, TSNAXIP1, LRRC58, RYR1, PLCH2, NOL8, PCNX3, ZNF217, HERC2, BRD8, ZBED4, NFIA, B3GALT5, NCAPD3, GPR84, CDYL, GPATCH1, SLX4, CCNDBP1, HIVEP3, AHCYL2, MAGEC1, LRRN4, ROCK1, SETD1B, NYAP2, DAXX, BIVM-ERCC5, TMC2, NOLC1, CCDC120, PANK4, TRIM32, ZFHX4, REEP4, MLXIP, OR7C1, GPRIN1, DHX33, PRB4, ZNF292, C11orf86, PLEKHH1, FAM133B, MICALL1, TIAM2, BNIPL, ARID5B, RIPOR2, ESF1, ACAP1, ATF2, LRRC37A2, MUC3A, ODAD2, GGN, NEURL1, CCDC88B, TTN, UBTF, PPP1R9B, CTDP1, CACNA1E, SCN2A, WDR43, PPP1R26, MYH8, TSSC4, ANKRD11, OXR1, SETD1A, ZNF283, MYO18A, SPATA31H1, TSC22D1, PTPN23, MAX, STX11, DHX37, SYNRG, PCNX1, NKAP, MRPS31, PRAG1, ALKBH7, ATP8B2, NOC2L, BLTP1, SLC52A2, ARMH4, NCF4, CGNL1, GSDMD, AKAP6, MIMS1, NEK8, CDX4, MRTFA, MICAL3, ERCC5, SENP7, PPP2R5D, AHCYL1, KRT18, KIF2C, ZNF410, MED12, MYO9A, SPATA4, DVL2, HP1BP3, SRCAP, BIN2, CNNM2, MAGEB16, TOP2B, GCSH, LHX1, FLG, ELF4, TLN1, DLGAP4, ABCA13, RILP, PLCE1, SH3TC2, PCDHGC4, CLIP1, MYRIP, PITRM1, ITIH3, REXO1, FAM221B, NOC3L, LRPPRC, LRGUK, CCDC9, FOCAD, SCAF4, CEP68, NOBOX, WDR24, MROH5, GTF3C6, ATG9B, IFT46, PDHX, LRRC37A3, N4BP2, ESR1, CHID1, KDR, CLEC14A, GMNC, KDM6B, IGF2R, TEX2, GATAD2A, ROPN1L, MMP20, AP3B2

Column: 41598_2017_5960_MOESM4_ESM.xlsx-Supplementary_Table_4-Unnamed_275
Caption: kinase substrates from PhosphoSitePlus6, we generated high, medium and low stringency consensus motifs for 3**4**  Supplementary Table 4
Genes (81): AFF3, DIP2C, MUC19, NRG2, TSHZ1, DDX3X, CAMTA1, SRRM2, HOXD9, PHLPP2, ZNF653, SRRM1, KMT2A, SREBF2, EDC4, HEG1, NFE2L1, HOXD13, FAM193B, CHD9, SETD1B, SNAPC4, NAP1L3, SZT2, SETD1A, UNK, MLLT6, BRD2, PNN, ATXN7, ARL6IP4, DMKN, CIRSR, CKAP4, ZBTB4, DEPTOR, ZCCHC10, DACH1, CADM1, OLIG1, MEX3B, EZHIP, SNED1, SHE, CHD8, GPR88, KCNMA1, SYMPK, RNPS1, PLK4, ASPH, GOLGA7B, OLIG2, MUC5AC, ZNF865, RLIM, CHD1, CBX2, UBQLN2, NR4A1, BICRA, DYRK1A, PPRC1, PRDM2, AAK1, OTX1, MUC3A, ITSN2, HSPB7, MLLT3, BRWD1, SOX4, TMEM40, NKX6-1, EVX2, TNRC18, BHLHE22, SOX11, MBTPS2, MAP3K21, NAF1

Column: 41598_2017_5960_MOESM4_ESM.xlsx-Supplementary_Table_4-Unnamed_276
Caption: kinase substrates from PhosphoSitePlus6, we generated high, medium and low stringency consensus motifs for 3**4**  Supplementary Table 4
Genes (8): SLC25A24, TBC1D30, FRYL, PRKD1, VPS45, SH3GL3, CHPF2, SHANK3

Column: 41598_2017_5960_MOESM4_ESM.xlsx-Supplementary_Table_4-Unnamed_277
Caption: kinase substrates from PhosphoSitePlus6, we generated high, medium and low stringency consensus motifs for 3**4**  Supplementary Table 4
Genes (98): SDHAF4, CACNG2, BTBD8, PANK2, HDAC5, SDK2, PHACTR4, VSIG2, DBH, DOCK5, GARIN2, CREBBP, CCNB3, MAMDC4, RIMS1, BICD2, PI4KB, FOXL1, SYNPO2, TULP1, SPATA31F3, OLAH, MRNIP, PBRM1, TSC2, SPATA16, AMZ1, TM7SF3, GRAMD2B, NFRKB, NCOA7, CTCFL, ENOPH1, RIMKLB, MAP4K3, PRKD2, FAT1, PLEKHS1, PGD, SETSIP, DSP, TRPM3, SNX5, MUC16, SPEN, ANOS1, MUC13, EYS, BMP2K, PRKCA, NAA30, C2CD4D, CCDC88C, PTPRE, MTUS1, MGAT4B, PDP1, RIN1, FITM2, NAV2, PKD2, CDRT4, DDX21, C11orf24, RIMS3, SSH1, TTF2, SPINK5, EIF6, GOLGA8S, ASXL2, MUC5AC, SDCCAG8, FHOD3, VPS72, ARMCX5, DNAH10, ITGB4, ASPM, BPNT2, VPS11, FAM171B, SORBS1, CDK12, WDR62, PHACTR2, ERCC6L, CIB1, G3BP2, SET, TTN, NHS, VASP, MON2, MARK2, TUT4, PDE11A, REXO1

Column: 41598_2017_5960_MOESM4_ESM.xlsx-Supplementary_Table_4-Unnamed_278; 41598_2017_5960_MOESM3_ESM.xlsx-Supplementary_Table_3-Unnamed_282
Caption: kinase substrates from PhosphoSitePlus6, we generated high, medium and low stringency consensus motifs for 3**4**  Supplementary Table 4
Genes (5): GIT1, PRKD3, HDAC5, PRKD2, PRKD1

Column: 41598_2017_5960_MOESM4_ESM.xlsx-Supplementary_Table_4-Unnamed_280
Caption: kinase substrates from PhosphoSitePlus6, we generated high, medium and low stringency consensus motifs for 3**4**  Supplementary Table 4
Genes (4): PTK2B, TGFB1I1, NOS3, NOS1

Column: 41598_2017_5960_MOESM4_ESM.xlsx-Supplementary_Table_4-Unnamed_281
Caption: kinase substrates from PhosphoSitePlus6, we generated high, medium and low stringency consensus motifs for 3**4**  Supplementary Table 4
Genes (12): HTRA2, ARID1B, CEP250, CRTC2, PHLPP1, IRS1, SIK2, CDK5R1, KIF23, SPIRE1, GPAT2, CRTC3

Column: 41598_2017_5960_MOESM4_ESM.xlsx-Supplementary_Table_4-Unnamed_283
Caption: kinase substrates from PhosphoSitePlus6, we generated high, medium and low stringency consensus motifs for 3**4**  Supplementary Table 4
Genes (5): MAP2K2, MAP2K1, RAF1, PLEC, BAD

Column: 41598_2017_5960_MOESM4_ESM.xlsx-Supplementary_Table_4-Unnamed_289
Caption: kinase substrates from PhosphoSitePlus6, we generated high, medium and low stringency consensus motifs for 3**4**  Supplementary Table 4
Genes (13): ROCK1, CCDC39, TERF2, SRRM3, RUSC2, PCDHA9, PCDHA1, PCDHA6, VILL, ZC3H13, UTF1, ASCL2, PPP1R12A

Column: 41598_2017_5960_MOESM4_ESM.xlsx-Supplementary_Table_4-Unnamed_290
Caption: kinase substrates from PhosphoSitePlus6, we generated high, medium and low stringency consensus motifs for 3**4**  Supplementary Table 4
Genes (6): RDX, CYFIP2, MSN, ROCK2, EZR, PPP1R12A

Column: 41598_2017_5960_MOESM4_ESM.xlsx-Supplementary_Table_4-Unnamed_292
Caption: kinase substrates from PhosphoSitePlus6, we generated high, medium and low stringency consensus motifs for 3**4**  Supplementary Table 4
Genes (14): RGL2, GYS1, NFATC4, TSC1, MAPRE2, RPS6, KRT1, TRA2B, FAM47A, RPS6KA3, SRRM1, KDM4A, RNPS1, SCAF1

Column: 41598_2017_5960_MOESM4_ESM.xlsx-Supplementary_Table_4-Unnamed_294
Caption: kinase substrates from PhosphoSitePlus6, we generated high, medium and low stringency consensus motifs for 3**4**  Supplementary Table 4
Genes (27): CMTM8, NDRG1, WNK4, CHERP, CCSER1, BCLAF1, RSRP1, LIMD1, FAM161B, MATR3, SPEN, PHLDB1, SRRM1, NEDD4L, ZRANB2, SRRM2, MAPT, SGK1, SRSF5, NDRG4, GPR153, SRSF6, SRRM4, SRSF7, VPS13D, CDCA7, KAT6A

Column: 41598_2017_5960_MOESM4_ESM.xlsx-Supplementary_Table_4-Unnamed_296
Caption: kinase substrates from PhosphoSitePlus6, we generated high, medium and low stringency consensus motifs for 3**4**  Supplementary Table 4
Genes (27): ARHGAP33, CRTC2, MADD, SIK1, DYRK1A, PHLPP1, TSSK3, BAHCC1, SYCP2, NUTM2F, NKX6-1, SIPA1L3, MAP4K4, TNIK, OLIG2, PNN, SIPA1L1, PARM1, NUTM2G, RLIM, ARID1B, LOC102724428, CRTC3, COL15A1, PLEKHG2, MUC5AC, NCOR2

Column: 41598_2017_5960_MOESM4_ESM.xlsx-Supplementary_Table_4-Unnamed_301
Caption: kinase substrates from PhosphoSitePlus6, we generated high, medium and low stringency consensus motifs for 3**4**  Supplementary Table 4
Genes (6): SRC, CLSPN, ZCCHC14, NGFR, SLC2A6, ZNF710

Column: 41598_2017_5960_MOESM4_ESM.xlsx-Supplementary_Table_4-Unnamed_302
Caption: kinase substrates from PhosphoSitePlus6, we generated high, medium and low stringency consensus motifs for 3**4**  Supplementary Table 4
Genes (8): SRSF2, SRSF6, SRPK1, SRRM4, SRSF7, CHERP, PPRC1, SRSF1

Column: 41598_2017_5960_MOESM4_ESM.xlsx-Supplementary_Table_4-Unnamed_304
Caption: kinase substrates from PhosphoSitePlus6, we generated high, medium and low stringency consensus motifs for 3**4**  Supplementary Table 4
Genes (8): RNF149, EDRF1, GTF2F1, ARID4B, NSD2, SYK, LCP2, TCOF1

Column: 41598_2017_5960_MOESM4_ESM.xlsx-Supplementary_Table_4-Unnamed_306
Caption: kinase substrates from PhosphoSitePlus6, we generated high, medium and low stringency consensus motifs for 3**4**  Supplementary Table 4
Genes (9): MAP3K7, MUC3B, HDAC4, ZNF703, KSR1, EPHB6, RASSF10, EPAS1, OLIG2

Column: 41598_2017_5960_MOESM4_ESM.xlsx-Supplementary_Table_4-Unnamed_307
Caption: kinase substrates from PhosphoSitePlus6, we generated high, medium and low stringency consensus motifs for 3**4**  Supplementary Table 4
Genes (135): SRRM1, ATF5, PLEKHM1, SHE, DACH1, NFE2L1, CHD9, EAF1, SMPD3, CUL4B, MUC16, HEG1, SIKE1, SLC10A5, SYNJ1, TBK1, KLC4, MBTPS2, AHCTF1, TRIM33, PDZD7, MDN1, TRPC1, NRG2, NAF1, FAM193B, ANAPC1, KLF4, SPEN, TNKS, AFF3, RBM15B, RNF111, NKX6-1, SOX9, GREB1, SETD1A, SYN2, RANBP10, CLASRP, SOCS1, ZNF865, DSPP, GTF2IRD1, PDE7A, NISCH, KCNMA1, DICER1, HIVEP3, JCAD, KSR1, POU6F2, MC1R, SERTAD4, TPCN1, TEX2, NCKAP5, FBXL7, RLIM, ZNF581, SETD1B, KRTAP4-16, IMPG2, NEK11, PNN, IQGAP2, BICRA, RNPS1, SNCAIP, FBXO10, SKIDA1, CFAP97, ACD, PRDM2, ARL6IP4, ACIN1, ARHGAP33, AUTS2, TUT1, ZBTB4, CWC22, MLLT3, DDX54, FCHO2, MCTP1, TMEM40, PLPPR2, CEP164, EDC4, E2F4, HSPB7, DDX3X, DCAF5, ITPKB, AJAP1, MLLT1, TNRC18, TOGARAM2, PHLPP1, KLHL1, DLGAP4, BRD2, PPIG, BRDT, RBM15, BRWD3, PDLIM2, TENT4A, CHD8, EAF2, PDE1C, GLI1, ZER1, KMT2A, PKP4, MAST2, USP31, BTN2A1, SRRM2, OTX1, SHISA6, PPRC1, MYT1L, JAZF1, NAP1L3, SCAF1, LONRF2, NPAS1, HDGFL2, PRAM1, FHDC1, CRTC2, RTP5, BTN2A2, MEX3B

Column: 41598_2017_5960_MOESM4_ESM.xlsx-Supplementary_Table_4-Unnamed_308
Caption: kinase substrates from PhosphoSitePlus6, we generated high, medium and low stringency consensus motifs for 3**4**  Supplementary Table 4
Genes (80): SAFB2, FHIP1B, ITGAV, B4GALNT4, EHBP1, ARHGAP33, NQO1, WNT3A, DAPK1, BMX, ATP13A4, FNIP1, WIPI2, PWWP2B, IVNS1ABP, UBR4, LIME1, NASP, SERPINH1, DCTN1, PTPN18, CLK1, THRAP3, GALR2, DCTN3, SCN10A, ACAD11, EPB41L4A, METTL4, FAM53B, CMYA5, HSPA13, USP10, XPO7, CTAGE8, BZW1, DCUN1D1, PARD3B, PRDM6, ZFR2, MAF, EXD3, BAIAP3, GALR3, EPPK1, YTHDC2, CCNT2, ZFP36L2, CCDC33, GRIN3A, ROBO2, KLHL4, ADRB2, NUDCD1, MILR1, SPMIP4, FGF2, PDZRN3, DMXL1, ITK, COL17A1, PAK6, RFX6, CTAGE9, TEC, CTAGE4, KLHL3, CECR2, MUL1, ZFP28, ANXA3, MAFB, KLHL17, GRIA1, CPE, BTK, ICAM1, CDH23, AJM1, ZNF879

Column: 41598_2017_5960_MOESM4_ESM.xlsx-Supplementary_Table_4-Unnamed_310
Caption: kinase substrates from PhosphoSitePlus6, we generated high, medium and low stringency consensus motifs for 3**4**  Supplementary Table 4
Genes (81): CIRSR, CACNA1A, SH3PXD2A, EPHB6, RNPS1, DACH1, FAM193B, SHE, HSPB7, MBTPS2, EEF1A1, MLXIP, KCNMA1, GTF2IRD1, OLIG1, ARL6IP4, FOXF2, NRG2, FNIP2, PRICKLE3, ENG, OTX1, EEF1A2, BRD3, ZCCHC10, STON1, SETD1A, GAS2, JMJD6, NFE2L1, KMT2A, MLLT3, CHD8, PRG4, FGF5, ZNF865, MUC17, RANBP10, AFF3, RLIM, EMSY, NKX6-1, FAM133A, EDC4, POC5, PRDM2, OTUB1, TP63, E2F4, RNF126, SRRM2, TGFBR1, HEG1, TGFBR3, MPRIP, TRIO, CFAP97, GTSE1, KLF4, KLHL1, FAM133B, NAF1, ULK1, BRD2, ZNF469, INPP5E, ZBTB4, TNRC18, SREBF2, NR1D1, MEX3B, RBM15, MED1, TENT4A, CBX2, AJAP1, CHD9, ING3, TMEM40, PNN, PPRC1
